Gene lists read by software from the paper's tables and supplementary files (Rummagene). Names were converted to human gene symbols, whatever the organism studied; row order is not kept.

Genes (6): C6, C7, C2, C4A, C3, C5
Column: 12870_2024_5749_MOESM2_ESM.xlsx-Table_S2-Unnamed_1; 12870_2024_5749_MOESM2_ESM.xlsx-Table_S9-Unnamed_4

Paper: PMC11536578
